Gene lists read by software from the paper's tables and supplementary files (Rummagene). Names were converted to human gene symbols, whatever the organism studied; row order is not kept.

Genes (862): AASS, ABAT, ABCB8, ABCC2, ABTB3, ACACA, ACAD8, ACADL, ACHE, ACKR2, ACOT11, ACP2, ACP5, ACSL6, ACSM5, ACSS1, ACTG2, ACVR2B, ADAM12, ADAM17, ADAMTS12, ADAMTS16, ADAMTS17, ADAMTS2, ADAMTS7, ADAMTSL2, ADAP1, ADCY7, ADCYAP1R1, ADGRE5, ADGRG6, ADORA1, ADPRHL1, AEBP1, AGBL1, AHNAK2, ALDH1L1, ALDH1L2, ALDH4A1, ALG14, ALKBH3, ANAPC13, ANAPC16, ANGPT4, ANGPTL2, ANGPTL4, ANKRD1, ANKRD2, ANKRD24, ANKRD34A, ANKRD37, ANKRD9, ANXA1, ANXA2, AOAH, AOX1, APLNR, APOD, APOLD1, AQP1, AR, ARFGAP1, ARHGAP22, ARHGAP44, ARHGEF28, ARID5A, ARMC9, ARPP19, ARSA, ARSI, ARSJ, ART1, ASCC1, ASNS, ASPN, ATP2A3, ATXN7L3B, BAIAP2L1, BBS2, BCAT2, BCKDHB, BEST3, BGN, BHLHE40, BMP1, BMP7, BPI, BPIFC, BRF1, BTG2, C1QA, C1QB, C1QC, C1QTNF1, C1QTNF2, C1QTNF3, C1QTNF4, C1QTNF6, C1R, C1S, C2, C2CD4A, C4A, CA14, CABP4, CACHD1, CADM3, CALR3, CAMK1D, CAPN6, CARNS1, CASQ2, CATSPERG, CBX7, CCDC106, CCDC160, CCDC170, CCDC73, CCDC80, CCN1, CCN3, CCND2, CD109, CD1D, CD209, CD248, CD276, CD38, CD44, CDC42EP3, CDH11, CDK2AP2, CDK5R1, CDK5RAP3, CDO1, CEMIP2, CENPB, CEP72, CFAP410, CHAD, CHD3, CHI3L1, CHKB, CHMP4A, CHP1, CHPF, CHRAC1, CHRD, CHRM4, CHRNA10, CHRNB1, CIB1, CIDEA, CIDEC, CIRSR, CKAP4, CKB, CLIP4, CLU, CMBL, CNTFR, CNTN1, CNTN4, COL12A1, COL14A1, COL15A1, COL18A1, COL1A1, COL1A2, COL3A1, COL4A1, COL4A2, COL4A3, COL4A4, COL4A5, COL5A1, COL5A2, COL6A1, COL6A2, COL6A3, COL6A6, COL8A1, COLGALT2, COTL1, CPXM1, CPXM2, CPZ, CRAT, CREB3L1, CRHR2, CRIP1, CRISPLD2, CRYM, CSF1R, CSMD2, CSRNP1, CTDSPL, CTH, CTHRC1, CTSD, CTSH, CX3CR1, CYS1, DAGLA, DBN1, DBT, DCLK1, DCN, DGAT2, DHCR24, DHRS7, DHTKD1, DIS3L2, DMGDH, DMTN, DNM1, DPP4, DPT, DPYSL3, DRC1, DUSP1, DUSP26, DUT, DYNLT3, EBF4, ECHDC1, ECM1, ECM2, EDA2R, EFEMP1, EGF, EGR1, EGR2, EGR3, EIF3G, EIF3H, EIF3M, EIF4B, EIF4EBP1, ELN, ELOVL5, ELOVL6, EMC10, EMID1, EMILIN1, EMILIN2, ENO1, ENPP2, ENTPD2, EPB41L4B, EPCAM, EPHA3, EPHB2, EPHX2, EPN3, ERGIC1, ESRRB, ETV1, EXTL1, EYA2, F13A1, F2RL2, FAAP20, FADS1, FADS2, FAM151A, FAM174B, FAM180A, FAM180B, FAM20A, FAM219B, FAM43B, FANK1, FASN, FBLN1, FBLN2, FBLN7, FBN1, FCER1G, FCGR2B, FER1L6, FERMT3, FGF6, FGFR4, FGFRL1, FITM1, FKBP10, FKBP5, FLRT2, FLRT3, FMN2, FMOD, FN1, FNDC1, FOLR2, FOS, FOSB, FOXH1, FOXK1, FOXO6, FRAS1, FREM2, FRMD1, FSTL1, FUZ, G0S2, G3BP2, GADD45A, GADD45B, GADL1, GAL3ST4, GALNS, GALNT15, GAS7, GATM, GBE1, GCLC, GDAP1, GDF10, GDPD5, GFRA3, GJA4, GJC3, GK, GLDN, GLI1, GLI4, GLIPR1, GLIPR2, GLRX, GLTPD2, GLUL, GNPTAB, GPAT3, GPC6, GPCPD1, GPM6B, GPNMB, GPR153, GPT, GREM2, GRIA3, GRM2, GSN, GTF2IRD1, GTF3A, GTPBP4, GYS1, HABP2, HAGH, HAGHL, HAPLN3, HDAC9, HDGFL2, HECA, HEG1, HES1, HHIPL1, HIGD1B, HIPK4, HIRIP3, HK2, HMCN2, HOXA13, HOXC8, HS3ST2, HS3ST3B1, HSD11B2, HSF4, HSPB1, HSPG2, ICAM3, ID1, IDH1, IER2, IER5, IGF1, IGF2, IGFBP2, IGFBP4, IGFBP5, IGFBP6, IGFBP7, IGSF23, IL1R2, ILDR2, IMPDH2, INHA, INHBB, IRF5, IRX3, ISLR, ISLR2, ISM1, ITGA11, ITGA8, ITGAV, ITGBL1, ITIH5, ITM2A, ITM2C, JADE1, JADE2, JCHAIN, JDP2, JUN, JUNB, KASH5, KAZALD1, KCNA1, KCNE3, KCNQ4, KCTD12, KCTD14, KCTD2, KERA, KIAA1143, KIF22, KIF23, KIF26B, KIFC2, KIZ, KLF13, KLF2, KLF4, KLHL25, KLHL41, KY, KYAT1, LAMA2, LAMA4, LAMB1, LCAT, LDLR, LGALS9, LGALSL, LGI2, LGI3, LGI4, LGR5, LHFPL2, LHFPL6, LIN7B, LIPA, LOX, LOXL2, LOXL3, LPAR1, LPCAT2, LRP1, LRRC25, LRRC36, LRRC47, LTBP1, LUM, LYVE1, MAFF, MAN1A1, MANEAL, MAP1A, MAP1LC3A, MAP2K6, MAP3K5, MASP1, MATN2, MCAM, MCCC1, MCCC2, MCHR1, ME2, MED26, MEDAG, MEPCE, MFAP2, MFAP5, MGST1, MIS12, MLEC, MLF1, MLLT3, MLXIPL, MMP14, MMP16, MMP19, MMP2, MMP23B, MMUT, MOB2, MOB3C, MOGAT1, MPST, MRC2, MRGPRF, MRLN, MRPL23, MRPL57, MSC, MSRA, MTARC1, MTFP1, MTG1, MTHFD2, MTHFR, MX1, MXRA5, MYBPH, MYL9, MYLK, MYO1A, MYOG, MYOZ3, MZB1, NAA40, NALCN, NCAPD3, NCF4, NDRG2, NEK3, NEURL2, NFASC, NFIL3, NGFR, NID1, NID2, NIF3L1, NINJ2, NIPSNAP1, NMB, NME4, NOG, NPEPL1, NR4A1, NR4A2, NRBF2, NT5C1A, NT5DC3, NTN4, NUDC, NUP62CL, OAF, OGFR, OGN, OLFM1, OLFM2, OLIG1, OSGIN1, OTC, OTUD1, OTUD7A, OXCT1, P2RX6, P2RY14, P2RY2, P3H3, P4HA2, P4HB, PABPC4, PAK1, PAPSS2, PC, PCCB, PCDH1, PCOLCE, PCSK4, PCSK5, PCSK6, PDGFB, PDGFRL, PDLIM1, PDLIM4, PDP1, PDYN, PDZRN3, PELI3, PELP1, PFDN6, PGAP4, PHETA2, PHF1, PHGDH, PHKG1, PHOSPHO1, PI15, PIEZO2, PIGZ, PITX2, PITX3, PLA2G4B, PLA2G7, PLBD1, PLD5, PLEKHA7, PLEKHF1, PLK5, PLOD1, PLP1, PLXDC1, PLXNB1, PMEPA1, PNMA1, PNMA8A, PODN, POLM, POSTN, PPIC, PPP1R13L, PPP1R15A, PPP1R3E, PPP1R3G, PPP2R2C, PPT1, PRDX5, PRELID2, PRKAG3, PRKAR1B, PROCA1, PRR33, PRXL2A, PSAT1, PSD, PSMG3, PTGES, PTGFRN, PTGR1, PTGS1, PTP4A3, PUS7, PXDNL, PXMP2, PYROXD2, QPCT, RAB31, RAB33B, RASSF5, RBM34, RCN3, RDH14, RECK, RELT, REPS1, RET, RETREG1, RETREG2, RFTN1, RGS3, RNF115, RNF151, RNF34, ROBO1, RORA, RORC, RPL12, RPL22L1, RPL30, RPL38, RPS21, RPS23, RPS25, RRAGD, RRBP1, RSAD1, RSPO3, RUNX2, SACK1H, SAMD11, SAMHD1, SARDH, SATB2, SBSPON, SCARA5, SCD, SCIN, SCN3B, SCN7A, SCPEP1, SCX, SDC1, SDK1, SEC24D, SEC63, SELENBP1, SEMA3D, SEPTIN11, SEPTIN12, SERHL2, SERPINF1, SERPING1, SERPINH1, SETD9, SFRP4, SFRP5, SGK2, SH3RF1, SH3YL1, SHF, SHMT1, SIK2, SIRT3, SLC14A2, SLC1A2, SLC22A17, SLC22A3, SLC22A4, SLC25A20, SLC25A33, SLC29A1, SLC2A1, SLC2A3, SLC2A4RG, SLC37A4, SLC38A3, SLC39A2, SLC39A7, SLC43A2, SLC45A2, SLC4A8, SLC60A1, SLC60A2, SLC6A4, SLCO2A1, SLIT3, SLX9, SMARCC1, SMIM29, SMOC1, SMOC2, SMPDL3B, SNAI3, SNX33, SOCS2, SOD3, SORCS1, SOX17, SPARC, SPATA24, SPON1, SPON2, SPP2, SPPL2B, SPRN, SPSB1, SQLE, SRPX, SRSF5, SSBP2, SSC5D, SSR4, ST6GAL1, ST6GALNAC4, ST8SIA5, STAB1, STAU2, STC2, STK32C, STPG3, SULF1, SUMF2, SUMO3, SVEP1, SYCP2, SYN1, SYT12, TAF9B, TAGLN3, TAMALIN, TAPT1, TAS1R1, TBC1D1, TBC1D16, TCAIM, TCIM, TCTA, TEDC1, TENT5B, TEX9, TGFBI, TGM2, THADA, THBS2, THBS3, THBS4, THSD4, THSD8, THY1, TIMD4, TIMP4, TIPE3, TKT, TLDC2, TMC6, TMED3, TMEM119, TMEM176B, TMEM229B, TMEM233, TMEM37, TMT1A, TMTC1, TNC, TNFAIP6, TNFRSF8, TNFRSF9, TNNI3, TNNT2, TNS3, TOB2, TP53I11, TP53I3, TP53INP2, TPBG, TPPP2, TPRN, TRIM21, TRMT112, TRNP1, TRUB2, TSPAN9, TSPYL2, TST, TTC33, TTC7A, UBA52, UBAP1L, UBE4A, UBXN1, UCP3, UNC80, USF3, USP4, USP54, UTP14A, UTP18, VASH2, VAT1L, VCAM1, VCAN, VEGFD, VLDLR, VPS9D1, VSIG10, VSIG10L, VSTM4, VWA5A, WFDC1, WFIKKN2, WHR1, XDH, YJEFN3, ZBTB12, ZC3H6, ZC3H7B, ZFAND2B, ZFP36, ZFP62, ZNF169, ZNF280B, ZNF594, ZNF70, ZPR1, ZRANB1, ZSWIM9, ZXDC
Column: ECE3-15-e71669-s001.docx-0-Gene_Name

Paper: PMC12202773
